Paper: PMC4660214
Gene lists read by software from the paper's tables and supplementary files (Rummagene). Names were converted to human gene symbols, whatever the organism studied; row order is not kept.

Column: ncomms9891-s6.xlsx-SD5-Unnamed_1
Caption: Supplementary Data 5Expression of PRC2 targets enriched in ITD+ CCSK relative to Wilms tumors
Genes (310): ABCC8 ABTB2 ADAMTS15 ADAP2 ADCY4 ADGRL3 ADRA2A ALX4 ANKRD27 ARHGAP20 ASCL1 ASCL2 ASTN2 ATF3 ATOH8 B4GALNT1 BARX1 BARX2 BCL2 BHLHE41 BTG2 CACNA1D CACNA1G CALCA CAMK2N1 CASZ1 CBR3 CBX8 CD34 CDC50B CDH23 CDH7 CDKN2C CHODL CHRD CHST8 CITED1 CLCN5 CLEC14A CLSTN2 CNRIP1 CNTFR COL25A1 COL27A1 COL4A5 COL4A6 COL9A2 COLEC12 COMP CORO6 COXFA4L2 CRHR1 CRLF1 CRTAC1 CSMD1 CTNND2 CXCL14 CXCL16 CYP26B1 DACH1 DACH2 DCC DCLK2 DDAH1 DKK2 DLL4 DLX3 DMRT2 DMRT3 DNAJC22 DOK6 DPF3 DPY19L2 DUSP4 ECEL1 EFNA1 EFNA3 EGFL6 ELMOD1 EN2 EPAS1 EPB41L4A EPHB1 EPHB3 ERBB4 ESAM ESPN F2R FAM43B FAM81A FAM89A FBLN7 FBN2 FBXO3 FEZ1 FGF9 FLI1 FLRT2 FOXD2 FOXF1 FOXL1 FOXL2 FRMD3 FZD2 GATA2 GATA3 GATA4 GATA6 GBX2 GDF6 GDNF GHR GIMAP5 GNA14 GPM6B GRIA2 GRID1 GRIK1 GRIK3 GRM7 GUCY1A1 HAND2 HBA1 HBA2 HES7 HEY1 HHAT HHIP HLX HNF1B HOXB2 HOXB3 HOXB6 HOXB7 HOXB8 HOXC11 HOXC12 HOXC4 HOXC5 HOXC6 HOXC8 HOXD13 HOXD3 HOXD4 HOXD8 HOXD9 HRK HS3ST3B1 HSF4 HSPA6 ICAM5 IGSF21 INA IRX3 IRX5 ISL2 ITGA4 ITPKA JUN KAZALD1 KCNC4 KCND3 KCNK12 KCNK2 KCNMA1 KLF4 KY LAYN LBX1 LGALS3 LGR5 LHX2 LMX1B LONRF3 LPL LRATD1 LRCH2 LRFN5 LTBP2 LTK LYSMD2 MAFB MAL MAPK4 MAPT MCOLN3 MESP1 METRNL MKX MLLT3 MNX1 MSC MSX1 MYF6 MYO5B MYOD1 NAV2 NBPF11 NCAM1 NEFL NEFM NELL1 NFIX NKX3-2 NKX6-1 NPNT NPR3 NPTX1 NPY1R NR2F2 NR4A3 NTN1 NTNG2 NTRK2 OAF OCA2 OLFML2B ONECUT2 OSR1 PARM1 PAX1 PAX2 PAX3 PAX6 PAX8 PCDH17 PCDH8 PDE4DIP PDGFRA PDZD2 PGM5 PIP5K1B PIR PITX1 PITX2 PKNOX2 PLXNA2 PMP22 PODN POU3F1 PPM1E PRKCE PRKG1 PTGER4 PTGFR PTGR3 PTHLH PTPRT PTPRU PXMP2 RASGRF1 RASSF5 RGS10 RGS20 ROBO3 RSPO1 RSPO2 SCD5 SEMA6D SFRP1 SGPP2 SHH SHISA6 SIM2 SIX1 SIX2 SLC1A4 SLC30A3 SLC6A3 SLCO2A1 SLFN11 SLIT1 SLIT2 SORCS1 SOX7 SPAG6 SPOCK3 SPON1 ST8SIA2 STMN2 STXBP6 SUSD4 TBX1 TBX2 TBX3 TCEA3 TET2 THBD TMEFF2 TMEM132E TMEM59L TMEM88 TPPP3 TRADD TRIM9 TTYH1 UCN UNC5C VASH1 VAX2 WNT11 WRAP73 WT1 ZBTB16 ZEB2 ZFHX3 ZFYVE28 ZIC1 ZNF436 ZNF503
